Paper: PMC3288787
Gene lists read by software from the paper's tables and supplementary files (Rummagene). Names were converted to human gene symbols, whatever the organism studied; row order is not kept.

Column: v1.xml-Table_1-STAT
Genes (5): STAT1 STAT2 STAT3 STAT4 STAT6
